Paper: PMC5266248
Source: Rummagene, which extracts columns of genes from supplementary tables. Genes are given as human symbols even where the study used another organism, and not in the table's order.

Column: pone.0170307.s001.docx-0-Gene
Caption: mg/kg Nembutal (Abbott Laboratories, North Chicago, IL, USA) [17]. Detailed information is given in **S1 File**  Supplementary Methods.(DOCX)  Click here for additional data file
Genes (7): COX10, COX4I1, HPRT1, SDHA, TBP, TFAM, YWHAZ
